Gene lists read by software from the paper's tables and supplementary files (Rummagene). Names were converted to human gene symbols, whatever the organism studied; row order is not kept.

Genes (19): RPS24, HTR1E, RPS21, RPS16, RPS26, RPS28, PSMD1, RPS5, FAU, RPS13, RPS15, RPS18, RPS17, RPS20, RPS29, RPS23, RPS27, RPS19, RPS25
Column: 12888_2022_4483_MOESM1_ESM.docx-5-
Caption: working group that included people with lived experience of CEN, was conducted in December 20**1**  Additional file 1

Paper: PMC9862782
